Paper: PMC11629688 (part 2 of 3)
Gene lists read by software from the paper's tables and supplementary files (Rummagene). Names were converted to human gene symbols, whatever the organism studied; row order is not kept.

Column: vdae172_suppl_supplementary_table_s3.xlsx-Cluster9-gene
Genes (247): ABCA5, ABLIM1, ADAM20, ADAMTS5, ADAMTSL3, ADARB1, ADGRA1, AGT, AHNAK2, AK1, ANK2, ANKRD23, ANKRD6, ANO4, APC2, ARHGAP21, ARHGAP23, ARHGEF2, ATF5, ATP1A1, ATP2B2, AUTS2, AVIL, B4GALNT4, BEGAIN, BICDL1, C20orf204, C6orf163, CA2, CACNG3, CADPS, CASP3, CBS, CCNL1, CCSER1, CD46, CD99, CDH11, CECR2, CERCAM, CERKL, CHD7, CHD9, CHL1, CLASP2, CLSTN2, CLTCL1, CMYA5, CNKSR1, CNTNAP1, COL12A1, COL7A1, COX6B2, CREB5, CTRL, CXCL12, CYP1B1, CYP21A2, CYP26B1, DCN, DCT, DGKG, DIRAS2, DSCAM, DTNA, DUSP8, EDN1, EFCAB5, EIF3C, EIF4A3, ELAVL3, ERC1, FARP1, FAT4, FGF18, FILIP1L, FUT9, GAL, GALNT18, GAS7, GDPD5, GFOD1, GJC2, GNB3, GREB1, GRM2, HECW1, HECW2, HEG1, HMGCS1, HPX, IAPP, IGSF3, IGSF9B, IMPG2, ITGA2B, JAKMIP3, JARID2, KALRN, KANSL1, KCND1, KCNIP2, KCNN2, KEL, KIF1A, KIF5A, KIFC2, KSR1, L1CAM, LARP6, LIMA1, LMNA, LY6G5C, LZTS1, MAK, MARCHF4, MCAM, MCF2L, MFAP2, MGAT4C, MICAL3, MICALL1, MINAR1, MNMIP1, MT-ND2, MT-ND3, MT-ND4, MTCL2, MYC, MYO15A, NEK8, NES, NHLH1, NOS1AP, NPIPB5, NR2E3, OGDHL, OPRD1, OR4D9, OSBP2, OSBPL6, OSM, PAPPA, PCDH11X, PCDHA12, PCDHA2, PCDHA5, PCDHB12, PCDHB13, PCDHB16, PCDHGA1, PCDHGA2, PCDHGA5, PCDHGA6, PCLO, PCNX1, PDP2, PEX5L, PHEX, PLAC8L1, PLLP, PLPPR4, POU5F2, POU6F1, PPIAL4G, PPL, PRCD, PRDM10, PRKG2, PROM2, PTH1R, RAPGEF4, RASL10A, RGS8, RRAD, SAMD5, SCG2, SCN1B, SCUBE2, SEC14L4, SEPTIN4, SHANK1, SHF, SHISA6, SHROOM3, SLC22A13, SLC25A34, SLC38A1, SLC3A1, SLC4A5, SLC8A2, SMIM31, SOX11, SOX4, SOX8, SPDYE6, SPMIP6, SPOCK3, SPON2, SPTBN4, SRRM3, STMN4, STOX2, STRC, SYCP2L, SYN2, SYN3, SYNJ2, SYNPO2L, SYT2, SYT6, TACC2, TAGLN2, TAS2R31, TBX2, TBX6, TDRD6, TECTA, TIAM1, TIMP3, TMEM132B, TMEM132E, TMEM151B, TMEM235, TMEM63C, TNC, TNFRSF12A, TNIK, TP53BP1, TRIM66, TRIM67, TRIO, TRPM8, TSC1, TSHZ2, TSPAN18, UCHL1, UCN, UNC5B, VN1R1, VPS13A, VPS13C, WSB1, ZFC3H1, ZFYVE28, ZNF704, ZSWIM5

Column: vdae172_suppl_supplementary_table_s4.xlsx-Sheet1-Unnamed_0
Genes (1731): AAK1, AANAT, ABCA4, ABHD14A, ACAP3, ACAT2, ACP1, ACSL3, ACSL6, ACTB, ACTG1, ACTL6A, ACYP1, ADGRV1, AFDN, AFF1, AHI1, AIPL1, AKAP13, AKAP7, AKAP9, ALKBH7, ALYREF, ANAPC11, ANK2, ANK3, ANKLE2, ANKRD11, ANKRD12, ANKRD33B, ANKRD36, ANKRD36C, ANO2, ANP32A, ANP32B, ANP32E, ANXA2, ANXA5, AP1S2, AP2M1, AP2S1, APLP1, APOLD1, ARF1, ARF4, ARGLU1, ARHGAP11A, ARID1B, ARID4B, ARL4D, ARL6IP1, ARL6IP4, ARL6IP5, ARL6IP6, ARPC1A, ARPC3, ARRDC3, ART3, ASF1B, ASH1L, ASIC1, ASNS, ASPM, ASRGL1, ASS1, ATAD2, ATAD5, ATF3, ATF4, ATF5, ATP1A3, ATP1B1, ATP1B2, ATP2B1, ATP5F1A, ATP5F1B, ATP5F1C, ATP5F1D, ATP5F1E, ATP5IF1, ATP5MC1, ATP5MC2, ATP5MC3, ATP5ME, ATP5MF, ATP5MG, ATP5MJ, ATP5MK, ATP5PD, ATP5PF, ATP5PO, ATP6V0A1, ATP6V0B, ATP6V0C, ATP6V0E1, ATP6V0E2, ATP6V1G1, AURKA, AURKAIP1, AURKB, AUTS2, B2M, BAG1, BANF1, BARD1, BASP1, BAZ1B, BAZ2B, BCL11A, BCL2L1, BCL7C, BDP1, BEX1, BEX2, BEX3, BEX4, BICD1, BIRC5, BLM, BLOC1S1, BLVRB, BNIP3, BNIP3L, BPTF, BRCA1, BRCA2, BRIP1, BTBD8, BTF3, BTF3L4, BTG1, BTG2, BTG3, BUB1, BUB1B, BUB3, BUD31, C11orf87, C11orf96, C12orf57, C12orf75, C18orf32, C1D, C1QBP, C1QTNF4, C21orf58, C9orf40, CA4, CABP5, CACNA1G, CACNA2D1, CACNB4, CACYBP, CADM1, CADM3, CADPS, CALCOCO2, CALM1, CALM2, CALM3, CALR, CAMK1D, CAMK2B, CAMK2N1, CAMLG, CAMTA1, CANX, CARHSP1, CASP8AP2, CASZ1, CBX1, CBX3, CBX5, CCDC14, CCDC144A, CCDC150, CCDC167, CCDC172, CCDC181, CCDC34, CCL14, CCNA2, CCNB1, CCNB2, CCNE2, CCNG1, CCNI, CCNI2, CCNL1, CCNL2, CCP110, CCSER1, CCT2, CCT3, CCT4, CCT5, CCT6A, CCT7, CCT8, CD24, CD46, CD63, CD9, CDC20, CDC25B, CDC34, CDC42, CDC45, CDC6, CDCA2, CDCA3, CDCA4, CDCA5, CDCA7, CDCA7L, CDCA8, CDHR1, CDK1, CDK12, CDK2, CDK2AP1, CDK4, CDK5RAP2, CDK5RAP3, CDK6, CDKN1C, CDKN2C, CDKN2D, CDKN3, CDO1, CDT1, CEBPB, CEBPD, CEBPG, CELF4, CENPA, CENPE, CENPF, CENPH, CENPK, CENPM, CENPN, CENPU, CENPV, CENPW, CENPX, CEP128, CEP135, CEP15, CEP152, CEP192, CEP55, CEP78, CFL1, CHAF1A, CHCHD10, CHCHD2, CHCHD3, CHD7, CHD9, CHEK1, CHGB, CHMP2A, CHORDC1, CIAO2B, CIP2A, CIRBP, CIT, CITED2, CITED4, CKAP2, CKAP2L, CKAP5, CKB, CKLF, CKS1B, CKS2, CLASP2, CLIC1, CLMN, CLPTM1L, CLSPN, CLSTN1, CLTA, CLTB, CLU, CLUL1, CMC2, CNBP, CNGA1, CNGB1, CNIH4, CNN3, CNTLN, CNTN1, CNTNAP2, COA8, COBLL1, COL27A1, COMMD4, COMMD6, COPE, COPRS, COPS3, COPS9, COPZ1, COX14, COX17, COX20, COX4I1, COX5A, COX5B, COX6A1, COX6B1, COX6C, COX7A2, COX7A2L, COX7C, COX8A, COXFA4, COXFA4L2, CPAP, CPE, CPLX4, CRABP2, CREBRF, CRIP1, CRMP1, CRX, CRYAB, CRYBG3, CSNK2B, CSRP2, CST3, CTBP2, CTNNAL1, CTPS1, CXADR, CXXC5, CYC1, CYCS, CYP2E1, CYRIB, DAD1, DBF4, DBI, DCBLD2, DCC, DCK, DCN, DCTN3, DCTPP1, DCX, DCXR, DDAH2, DDIT3, DDIT4, DDT, DDX11, DDX17, DDX24, DDX39A, DDX5, DEGS1, DEK, DEPDC1, DEPDC1B, DERA, DESI2, DGCR8, DGKD, DHFR, DHRS7, DIAPH3, DICER1, DISC1, DLGAP5, DMD, DNA2, DNAJA1, DNAJB1, DNAJB11, DNAJB6, DNAJB9, DNAJC8, DNAJC9, DNMT1, DOCK8, DOK6, DOT1L, DPYSL3, DRAXIN, DRD4, DSN1, DST, DSTN, DTL, DTYMK, DUSP1, DUSP11, DUSP26, DUSP4, DUT, DYNC1H1, DYNC2I2, DYNLL1, DYNLT1, DYNLT2B, E2F1, E2F3, E2F8, EBP, ECI1, ECT2, EDF1, EDIL3, EEF1A1, EEF1B2, EEF1D, EEF1G, EEF2, EGLN1, EGR1, EI24, EID1, EIF1, EIF1AX, EIF1B, EIF2S2, EIF3A, EIF3E, EIF3F, EIF3H, EIF3K, EIF3L, EIF3M, EIF4A1, EIF4A2, EIF4A3, EIF4B, EIF4EBP1, EIF5A, ELAVL4, ELN, ELOB, ELOC, ELOVL4, ELP5, ELSPBP1, EMC1, EMC2, EML1, EMP2, ENDOG, ENO1, ENO2, EPB41L2, EPRS1, EPS8, ERBB4, ERH, ERI3, ERN1, ERO1B, ERP29, ESCO2, ETNK2, EXO1, EXOSC8, EYS, EZH2, EZR, FABP5, FADS1, FAM111A, FAM111B, FAM161A, FAM162A, FANCA, FANCD2, FANCI, FANCL, FARP1, FAU, FBL, FBLN1, FBXL2, FBXO10, FBXO5, FDFT1, FDPS, FEN1, FGD4, FGFR1, FH, FKBP2, FKBP3, FKBP5, FMN2, FNIP1, FOS, FOSB, FOXM1, FOXQ1, FSCN1, FSTL5, FTH1, FTL, FUS, FUZ, FXR1, FZD1, G2E3, G3BP1, GABARAP, GABARAPL2, GABRA5, GABRG2, GADD45A, GADD45B, GADD45G, GADD45GIP1, GALNT10, GAP43, GAPDH, GAS2L3, GGCT, GGH, GINS2, GJA1, GJC1, GLIPR2, GLO1, GLOD4, GLRX5, GLUL, GMNN, GNAS, GNAT1, GNB1, GNB3, GNB5, GNG11, GNG4, GNG5, GNGT1, GNGT2, GOLGA8A, GOLGB1, GOLT1B, GPI, GPM6A, GPR137B, GPR155, GPR160, GPSM2, GPX3, GPX4, GRIA2, GSKIP, GSN, GSTP1, GTF2I, GTF3A, GTSE1, GUCA1A, GUK1, GYG1, H1-10, H1-2, H1-3, H1-4, H1-5, H2AC11, H2AC12, H2AC14, H2AC16, H2AC20, H2AC6, H2AJ, H2AX, H2AZ1, H2AZ2, H2BC9, H3-3A, H3-3B, H3C2, H3C4, H3C7, H3C8, H4C3, HADH, HAT1, HAUS1, HCN2, HDAC2, HDGF, HECTD4, HELLS, HERPUD1, HES6, HIGD2A, HINT1, HINT2, HIPK1, HIPK2, HIRIP3, HJURP, HK2, HLA-A, HLA-B, HLA-C, HLTF, HLX, HMGA1, HMGB1, HMGB2, HMGB3, HMGCS1, HMGN1, HMGN2, HMGN5, HMGXB4, HMMR, HNRNPA0, HNRNPA1, HNRNPA1L3, HNRNPA2B1, HNRNPA3, HNRNPAB, HNRNPD, HNRNPF, HNRNPH1, HNRNPH3, HNRNPK, HNRNPM, HNRNPR, HNRNPU, HOOK1, HP1BP3, HPCA, HPRT1, HRK, HSBP1, HSD17B11, HSP90AA1, HSP90AB1, HSP90B1, HSPA1A, HSPA1B, HSPA5, HSPA8, HSPA9, HSPB1, HSPB8, HSPD1, HSPE1, HSPH1, HTRA1, ID1, ID3, IDH2, IDS, IER2, IER3, IER3IP1, IER5L, IFI27, IFI27L2, IFT25, IGDCC3, IGF2BP3, IGFBP2, IGFBP5, IGFBPL1, IGSF21, ILF2, ILF3, IMPDH2, IMPG1, IMPG2, ING2, INHBB, INSM1, IPO9, IQGAP2, IQSEC1, IRF1, IRF2BP2, ISOC1, ITGAE, ITGB1BP1, ITGB3BP, ITM2B, ITM2C, JMJD1C, JPT1, JTB, JUN, JUNB, JUND, KANSL1, KCNA5, KCNB1, KCNH6, KCNV2, KDM3A, KDM5B, KHDRBS1, KHDRBS2, KIAA1614, KIDINS220, KIF11, KIF14, KIF15, KIF18A, KIF1A, KIF1B, KIF20A, KIF20B, KIF22, KIF23, KIF2C, KIF3A, KIF4A, KIF5B, KIF5C, KIFC1, KLF6, KLF9, KLHDC2, KLHL23, KLK11, KMT2A, KNL1, KNSTRN, KNTC1, KPNA2, KPNB1, KRT10, LAGE3, LAMTOR5, LAPTM4A, LAPTM4B, LARP6, LBH, LBR, LDHA, LDHB, LEMD1, LENG8, LHX1, LHX2, LHX9, LIG1, LLGL2, LMNB1, LMNB2, LMO2, LPCAT1, LPIN2, LRP1, LRR1, LRRC38, LSAMP, LSM2, LSM3, LSM4, LSM5, LSM6, LSM7, LTAP1, LUC7L3, LYPD2, LYST, MAB21L1, MACF1, MACROD2, MACROH2A1, MACROH2A2, MAD2L1, MAD2L2, MAGED2, MAGOH, MAGOHB, MAK, MAL2, MALSU1, MAP1B, MAP1LC3A, MAP1LC3B, MAP2, MAP3K13, MAP4, MAP7, MAP9, MAPT, MARCKS, MARCKSL1, MASTL, MATK, MATN2, MAZ, MBP, MCL1, MCM10, MCM2, MCM3, MCM4, MCM5, MCM6, MCM7, MCM8, MCRIP1, MCUR1, MDH1, MDH2, MDK, MDM4, ME2, MED8, MEIS2, MELK, MEX3A, MFAP4, MGME1, MGP, MGST3, MIA3, MICOS10, MICOS13, MIF, MIS18A, MIS18BP1, MKI67, MLLT11, MLLT6, MMS22L, MND1, MNS1, MOAP1, MORF4L1, MORF4L2, MPC2, MPHOSPH9, MPP3, MPP4, MRFAP1, MRPL11, MRPL14, MRPL18, MRPL33, MRPL40, MRPL51, MRPL54, MRPL57, MRPS21, MRPS23, MRPS6, MSH6, MSI2, MSMO1, MT-ATP6, MT-CO1, MT-CO2, MT-CO3, MT-CYB, MT-ND1, MT-ND2, MT-ND3, MT-ND4, MT-ND4L, MT-ND5, MT-ND6, MT1X, MT2A, MTHFD1, MTHFD2, MTSS1, MXD3, MXI1, MXRA7, MYBL2, MYC, MYEF2, MYH10, MYL12B, MYL6, MYL6B, MYO19, MYO9A, MYT1L, MZT1, MZT2A, MZT2B, N4BP2L2, NAA25, NAA38, NACA, NACA2, NAMPT, NAP1L1, NASP, NCAM1, NCAPD2, NCAPD3, NCAPG, NCAPG2, NCAPH, NCAPH2, NCKAP5, NCOR1, NCOR2, NDC80, NDE1, NDFIP1, NDRG1, NDRG2, NDUFA1, NDUFA11, NDUFA12, NDUFA13, NDUFA2, NDUFA3, NDUFA5, NDUFA6, NDUFA7, NDUFAB1, NDUFAF3, NDUFB1, NDUFB10, NDUFB11, NDUFB2, NDUFB4, NDUFB7, NDUFB8, NDUFB9, NDUFC1, NDUFC2, NDUFS5, NDUFS6, NDUFS8, NDUFV1, NDUFV2, NEDD8, NEK2, NENF, NEUROD1, NEUROD4, NEUROG1, NFATC2IP, NFIA, NFIC, NFIX, NFKBIA, NGRN, NHP2, NICOL1, NISCH, NKTR, NME1, NME2, NME3, NME4, NMU, NNAT, NOP53, NOP56, NOVA1, NPC2, NPM1, NPTX1, NPW, NR2E3, NR3C1, NR4A1, NRCAM, NREP, NRG1, NRL, NRN1, NRXN1, NSA2, NSD2, NSF, NSG2, NT5C, NT5DC2, NTM, NTNG2, NTRK3, NUCB2, NUCKS1, NUCLEOLIN, NUDC, NUDCD2, NUDT1, NUDT11, NUDT14, NUDT15, NUDT4, NUF2, NUP93, NUPR1, NUSAP1, NXPH4, OAZ1, OCIAD2, ODC1, OGA, OLFM1, ORC6, OSBP2, OSBPL1A, OSBPL6, OST4, OXLD1, P4HA1, P4HB, P4HTM, PA2G4, PABPC1, PABPN1, PACSIN1, PAFAH1B1, PAFAH1B3, PAICS, PAIP2, PAPOLA, PAPPA2, PAQR4, PARK7, PARP1, PARPBP, PAXX, PBK, PBX1, PCARE, PCBP4, PCDH17, PCDH9, PCLAF, PCMTD2, PCNA, PCNT, PCP4, PCSK1N, PDAP1, PDC, PDCD4, PDCD5, PDE4B, PDE4DIP, PDE6A, PDE6B, PDE6G, PDE6H, PDIA5, PDIA6, PDK1, PDLIM1, PEA15, PEBP1, PEG10, PET100, PFDN2, PFDN4, PFDN5, PFN1, PGAM1, PGK1, PGP, PHB2, PHF14, PHF19, PHF20L1, PHF5A, PHGDH, PHIP, PHLDA1, PHPT1, PIF1, PIK3R1, PIMREG, PIN1, PKIA, PKM, PKMYT1, PLA2G4C, PLAGL1, PLEKHA5, PLEKHB1, PLIN2, PLK1, PLOD2, PLP2, PMF1, PNCK, PNISR, PNMA1, PNMT, PNN, PODXL2, POLD2, POLD3, POLE, POLE4, POLQ, POLR2I, POLR2J, POLR2L, POP7, POU2F1, PPA1, PPDPF, PPIA, PPIF, PPIH, PPM1G, PPP1CA, PPP1CC, PPP1R14B, PPP1R1B, PPP2R2B, PPP3R1, PRC1, PRCD, PRDX1, PRDX2, PRDX3, PRDX4, PRDX5, PRDX6, PRELID1, PRIM1, PRKACB, PRKAR2B, PRKDC, PRKRA, PRL, PRMT1, PRNP, PRP4K, PRPH2, PRR11, PRRT2, PRTFDC1, PRUNE2, PSAP, PSAT1, PSIP1, PSMA2, PSMA3, PSMA4, PSMA6, PSMA7, PSMB1, PSMB11, PSMB2, PSMB3, PSMB5, PSMB6, PSMC3, PSMC3IP, PSMC5, PSMD14, PSMG1, PSMG2, PTBP1, PTGES3, PTMA, PTMS, PTN, PTP4A2, PTP4A3, PTPN13, PTPRB, PTPRD, PTPRO, PTPRZ1, PTTG1, PURA, PXMP2, QSER1, RAB5IF, RABAC1, RABGAP1L, RAC1, RAC3, RACGAP1, RACK1, RAD21, RAD23A, RAD51, RAD51AP1, RAD51C, RALGPS2, RALY, RALYL, RAMP1, RAN, RANBP1, RASD1, RASSF2, RAX2, RBBP4, RBBP7, RBBP8, RBFOX2, RBIS, RBM25, RBM3, RBM39, RBM5, RBM6, RBM8A, RBMX, RBP3, RBX1, RCC1, RCN1, RCOR2, RCVRN, RD3, RDH12, RDX, RECQL4, REEP6, RELN, RERE, REV3L, RFC2, RFC3, RFC4, RFC5, RGS16, RHAG, RHEB, RHOA, RHOB, RIC3, RIF1, RIMS2, RLF, RMI2, RNASEH2B, RNASEH2C, RNASEK, RNF187, RNMT, ROBO3, ROGDI, ROM1, ROMO1, RORA, RP1, RPA2, RPA3, RPH3A, RPL10, RPL10A, RPL11, RPL12, RPL13, RPL13A, RPL14, RPL15, RPL17, RPL18, RPL18A, RPL19, RPL21, RPL22, RPL22L1, RPL23, RPL23A, RPL24, RPL26, RPL27, RPL27A, RPL28, RPL29, RPL3, RPL30, RPL31, RPL32, RPL34, RPL35, RPL35A, RPL36, RPL36A, RPL36AL, RPL37, RPL37A, RPL38, RPL39, RPL39L, RPL4, RPL41, RPL5, RPL6, RPL7, RPL7A, RPL8, RPL9, RPLP0, RPLP1, RPLP2, RPN2, RPS10, RPS11, RPS12, RPS13, RPS14, RPS15, RPS15A, RPS16, RPS17, RPS18, RPS19, RPS19BP1, RPS2, RPS20, RPS21, RPS23, RPS24, RPS25, RPS26, RPS27, RPS27A, RPS27L, RPS28, RPS29, RPS3, RPS3A, RPS4X, RPS4Y1, RPS5, RPS6, RPS7, RPS8, RPS9, RPSA, RPSA2, RRAD, RRM1, RRM2, RSL1D1, RSL24D1, RSRC2, RTBDN, RTKN2, RTN1, RTN3, RTN4, RTRAF, RXRG, S100A10, S100A6, SAC3D1, SAE1, SAG, SAMD1, SAMD11, SAP18, SAP30, SAPCD2, SARAF, SAT1, SBDS, SCAND1, SCARB2, SCD, SCG2, SCG3, SDCCAG8, SEC11A, SEC61B, SEC61G, SEC62, SELENOK, SELENOP, SELENOW, SEM1, SEMA3F, SEPTIN4, SEPTIN7, SERBP1, SERF2, SERINC1, SERP1, SERPINF1, SERTAD1, SESN3, SET, SETD7, SEZ6, SF3B1, SF3B6, SFPQ, SGK1, SGMS1, SGO1, SGO2, SH3BGRL, SH3BP5, SHCBP1, SHMT2, SIVA1, SKA1, SKA2, SKA3, SKP1, SKP2, SLBP, SLC12A5, SLC13A4, SLC16A1, SLC16A11, SLC17A6, SLC17A7, SLC20A1, SLC24A1, SLC25A3, SLC25A4, SLC25A41, SLC25A5, SLC25A51, SLC25A52, SLC25A53, SLC25A6, SLC38A2, SLC3A2, SLC5A3, SLC60A1, SLC6A17, SLC8A1, SLF1, SLIRP, SMARCA4, SMARCD3, SMC1A, SMC2, SMC3, SMC4, SMCHD1, SMDT1, SMS, SNAP25, SNRNP25, SNRNP40, SNRPB, SNRPC, SNRPD1, SNRPD2, SNRPD3, SNRPE, SNRPF, SNRPG, SNRPN, SNTB2, SNX3, SOCS3, SOD1, SOD2, SON, SOX11, SOX4, SPAG5, SPAG9, SPARCL1, SPC24, SPC25, SPCS1, SPCS2, SPEN, SPOCK1, SPON2, SPTAN1, SPTSSA, SQLE, SQSTM1, SREK1, SRGAP3, SRP14, SRP9, SRRM2, SRRM4, SRSF10, SRSF2, SRSF3, SRSF5, SRSF7, SRSF9, SSR2, SSR3, SSR4, SSRP1, SST, SSTR2, ST13, STARD9, STAT3, STMN1, STMN2, STOM, STRAP, STX3, SUB1, SUGP2, SUMO1, SUMO2, SUMO3, SUPT16H, SUZ12, SVBP, SYNCRIP, SYNE1, SYNE2, SYP, SYT1, SYT11, SYT12, TAC1, TAC4, TACC3, TAF1D, TAF7, TAFA4, TALDO1, TARS1, TBCA, TBCB, TBCC, TBR1, TCF19, TCP1, TDRD7, TECR, TEDC1, TERF2IP, TEX30, TFDP1, TFRC, THOC7, TIGAR, TIMCC, TIMELESS, TIMM10, TIMP3, TK1, TKT, TLCD3B, TLE5, TLK1, TMA7, TMBIM4, TMEM106C, TMEM107, TMEM123, TMEM14B, TMEM14C, TMEM176B, TMEM230, TMEM233, TMEM258, TMEM59, TMEM97, TMPO, TMSB10, TMSB15A, TMSB4X, TMX4, TNIK, TOB1, TOMM20, TOMM5, TOMM7, TONSL, TOP1, TOP2A, TOP3A, TOPBP1, TPGS2, TPI1, TPM1, TPM3, TPM4, TPR, TPRKB, TPT1, TPX2, TRA2B, TRAPPC5, TRIB3, TRIM59, TRIP13, TRIR, TRMT112, TROAP, TSC22D1, TSPAN15, TSPAN3, TSPAN5, TSPYL1, TTC1, TTC3, TTF2, TTK, TTLL7, TTR, TUBA1A, TUBA1B, TUBA1C, TUBA4A, TUBB, TUBB1, TUBB2A, TUBB2B, TUBB3, TUBB4B, TUBG1, TULP1, TULP4, TUT4, TXN, TXN2, TXNL1, TYMS, UBA2, UBA52, UBALD2, UBB, UBC, UBE2B, UBE2C, UBE2D2, UBE2E3, UBE2I, UBE2K, UBE2M, UBE2N, UBE2S, UBE2T, UBL5, UBXN4, UCHL1, UCKL1, UFD1, UFM1, UHRF1, UNC119, UQCC2, UQCC5, UQCR10, UQCR11, UQCRB, UQCRC1, UQCRH, UQCRQ, USH2A, USP1, USP11, USP2, USP3, USP34, UXT, VAMP2, VASH1, VCAN, VDAC1, VDAC2, VDAC3, VEGFA, VEGFB, VEZF1, VIM, VKORC1, VPS13C, VPS29, VRK1, VSNL1, VTN, WASF3, WBP2, WDR76, WDR83OS, WDR90, WEE1, WFIKKN2, WSB1, WSCD1, XBP1, XPO1, XRCC2, XRCC5, XRCC6, YBX1, YEATS4, YPEL2, YPEL3, YPEL5, YWHAB, YWHAE, YWHAG, YWHAH, YWHAQ, YWHAZ, ZBTB16, ZDHHC21, ZFAND2A, ZFP36, ZFP36L1, ZFYVE16, ZGRF1, ZIC1, ZIC4, ZNF207, ZNF292, ZNF367, ZNF385A, ZNF385B, ZNF385D, ZNF428, ZNF43, ZNF519, ZNF704, ZNG1A, ZRANB2, ZWILCH, ZWINT

Column: vdae172_suppl_supplementary_table_s4.xlsx-Sheet1-gene
Genes (1702): AAK1, AANAT, ABCA4, ABHD14A, ACAP3, ACAT2, ACP1, ACSL3, ACSL6, ACTB, ACTG1, ACTL6A, ACYP1, ADGRV1, AFDN, AFF1, AHI1, AIPL1, AKAP13, AKAP7, AKAP9, ALKBH7, ALYREF, ANAPC11, ANK2, ANK3, ANKLE2, ANKRD11, ANKRD12, ANKRD33B, ANKRD36, ANKRD36C, ANO2, ANP32A, ANP32B, ANP32E, ANXA2, ANXA5, AP1S2, AP2M1, AP2S1, APLP1, APOLD1, ARF1, ARF4, ARGLU1, ARHGAP11A, ARID1B, ARID4B, ARL4D, ARL6IP1, ARL6IP4, ARL6IP5, ARL6IP6, ARPC1A, ARPC3, ARRDC3, ART3, ASF1B, ASH1L, ASIC1, ASNS, ASPM, ASRGL1, ASS1, ATAD2, ATAD5, ATF3, ATF4, ATF5, ATP1A3, ATP1B1, ATP1B2, ATP2B1, ATP5F1A, ATP5F1B, ATP5F1C, ATP5F1D, ATP5F1E, ATP5IF1, ATP5MC1, ATP5MC2, ATP5MC3, ATP5ME, ATP5MF, ATP5MG, ATP5MJ, ATP5MK, ATP5PD, ATP5PF, ATP5PO, ATP6V0A1, ATP6V0B, ATP6V0C, ATP6V0E1, ATP6V0E2, ATP6V1G1, AURKA, AURKAIP1, AURKB, AUTS2, B2M, BAG1, BANF1, BARD1, BASP1, BAZ1B, BAZ2B, BCL11A, BCL2L1, BCL7C, BDP1, BEX1, BEX2, BEX3, BEX4, BICD1, BIRC5, BLM, BLOC1S1, BLVRB, BNIP3, BNIP3L, BPTF, BRCA1, BRCA2, BRIP1, BTBD8, BTF3, BTF3L4, BTG1, BTG2, BTG3, BUB1, BUB1B, BUB3, BUD31, C11orf87, C11orf96, C12orf57, C12orf75, C18orf32, C1D, C1QBP, C1QTNF4, C21orf58, C9orf40, CA4, CABP5, CACNA1G, CACNA2D1, CACNB4, CACYBP, CADM1, CADM3, CADPS, CALCOCO2, CALM1, CALM2, CALM3, CALR, CAMK1D, CAMK2B, CAMK2N1, CAMLG, CAMTA1, CANX, CARHSP1, CASP8AP2, CASZ1, CBX1, CBX3, CBX5, CCDC14, CCDC144A, CCDC150, CCDC167, CCDC172, CCDC181, CCDC34, CCNA2, CCNB1, CCNB2, CCNE2, CCNG1, CCNI, CCNL1, CCNL2, CCP110, CCSER1, CCT2, CCT3, CCT4, CCT5, CCT6A, CCT7, CCT8, CD24, CD46, CD63, CD9, CDC20, CDC25B, CDC42, CDC45, CDC6, CDCA2, CDCA3, CDCA4, CDCA5, CDCA7, CDCA7L, CDCA8, CDHR1, CDK1, CDK2, CDK2AP1, CDK4, CDK5RAP2, CDK5RAP3, CDK6, CDKN1C, CDKN2C, CDKN2D, CDKN3, CDO1, CDT1, CEBPB, CEBPD, CEBPG, CELF4, CENPA, CENPE, CENPF, CENPH, CENPK, CENPM, CENPN, CENPU, CENPV, CENPW, CENPX, CEP128, CEP135, CEP15, CEP152, CEP192, CEP55, CEP78, CFL1, CHAF1A, CHCHD10, CHCHD2, CHCHD3, CHD7, CHD9, CHEK1, CHGB, CHMP2A, CHORDC1, CIAO2B, CIP2A, CIRBP, CIT, CITED2, CITED4, CKAP2, CKAP2L, CKAP5, CKB, CKLF, CKS1B, CKS2, CLASP2, CLIC1, CLMN, CLPTM1L, CLSPN, CLSTN1, CLTA, CLTB, CLU, CLUL1, CMC2, CNBP, CNGA1, CNGB1, CNIH4, CNN3, CNTLN, CNTN1, CNTNAP2, COA8, COBLL1, COL27A1, COMMD4, COMMD6, COPE, COPRS, COPS3, COPS9, COPZ1, COX14, COX17, COX20, COX4I1, COX5A, COX5B, COX6A1, COX6B1, COX6C, COX7A2, COX7A2L, COX7C, COX8A, COXFA4, COXFA4L2, CPAP, CPE, CPLX4, CRABP2, CREBRF, CRIP1, CRMP1, CRX, CRYAB, CRYBG3, CSNK2B, CSRP2, CST3, CTBP2, CTNNAL1, CTPS1, CXADR, CXXC5, CYC1, CYCS, CYRIB, DAD1, DBF4, DBI, DCBLD2, DCC, DCK, DCN, DCTN3, DCTPP1, DCX, DCXR, DDAH2, DDIT3, DDIT4, DDT, DDX11, DDX17, DDX24, DDX39A, DDX5, DEGS1, DEK, DEPDC1, DEPDC1B, DERA, DESI2, DGCR8, DGKD, DHFR, DHRS7, DIAPH3, DICER1, DISC1, DLGAP5, DMD, DNA2, DNAJA1, DNAJB1, DNAJB6, DNAJB9, DNAJC8, DNAJC9, DNMT1, DOCK8, DOK6, DOT1L, DPYSL3, DRAXIN, DRD4, DSN1, DST, DSTN, DTL, DTYMK, DUSP1, DUSP26, DUSP4, DUT, DYNC1H1, DYNC2I2, DYNLL1, DYNLT1, DYNLT2B, E2F1, E2F3, E2F8, EBP, ECI1, ECT2, EDF1, EDIL3, EEF1A1, EEF1B2, EEF1D, EEF1G, EEF2, EGLN1, EGR1, EI24, EID1, EIF1, EIF1AX, EIF1B, EIF2S2, EIF3A, EIF3E, EIF3F, EIF3H, EIF3K, EIF3L, EIF3M, EIF4A1, EIF4A2, EIF4A3, EIF4B, EIF4EBP1, EIF5A, ELAVL4, ELN, ELOB, ELOC, ELOVL4, ELP5, ELSPBP1, EMC1, EMC2, EML1, EMP2, ENDOG, ENO1, ENO2, EPB41L2, EPRS1, EPS8, ERBB4, ERH, ERI3, ERN1, ERO1B, ERP29, ESCO2, ETNK2, EXO1, EXOSC8, EYS, EZH2, EZR, FABP5, FADS1, FAM111A, FAM111B, FAM161A, FAM162A, FANCA, FANCD2, FANCI, FANCL, FARP1, FAU, FBL, FBLN1, FBXO5, FDFT1, FDPS, FEN1, FGD4, FGFR1, FH, FKBP2, FKBP3, FKBP5, FMN2, FNIP1, FOS, FOSB, FOXM1, FOXQ1, FSCN1, FSTL5, FTH1, FTL, FUS, FUZ, FXR1, FZD1, G2E3, G3BP1, GABARAP, GABARAPL2, GABRA5, GABRG2, GADD45A, GADD45B, GADD45G, GADD45GIP1, GALNT10, GAP43, GAPDH, GAS2L3, GGCT, GGH, GINS2, GJA1, GJC1, GLIPR2, GLO1, GLOD4, GLRX5, GLUL, GMNN, GNAS, GNAT1, GNB1, GNB3, GNB5, GNG11, GNG4, GNG5, GNGT1, GNGT2, GOLGA8A, GOLGB1, GOLT1B, GPI, GPM6A, GPR137B, GPR155, GPR160, GPSM2, GPX3, GPX4, GRIA2, GSKIP, GSN, GSTP1, GTF2I, GTF3A, GTSE1, GUCA1A, GUK1, GYG1, H1-10, H1-2, H1-3, H1-4, H1-5, H2AC11, H2AC12, H2AC14, H2AC16, H2AC20, H2AC6, H2AJ, H2AX, H2AZ1, H2AZ2, H2BC9, H3-3A, H3-3B, H3C2, H3C4, H3C7, H3C8, H4C3, HADH, HAT1, HAUS1, HCN2, HDAC2, HDGF, HECTD4, HELLS, HERPUD1, HES6, HIGD2A, HINT1, HINT2, HIPK1, HIPK2, HIRIP3, HJURP, HK2, HLA-A, HLA-B, HLA-C, HLTF, HLX, HMGA1, HMGB1, HMGB2, HMGB3, HMGCS1, HMGN1, HMGN2, HMGN5, HMGXB4, HMMR, HNRNPA0, HNRNPA1, HNRNPA1L3, HNRNPA2B1, HNRNPA3, HNRNPAB, HNRNPD, HNRNPF, HNRNPH1, HNRNPH3, HNRNPK, HNRNPM, HNRNPR, HNRNPU, HOOK1, HP1BP3, HPCA, HPRT1, HRK, HSBP1, HSD17B11, HSP90AA1, HSP90AB1, HSP90B1, HSPA1A, HSPA1B, HSPA5, HSPA8, HSPA9, HSPB1, HSPB8, HSPD1, HSPE1, HSPH1, HTRA1, ID1, ID3, IDH2, IDS, IER2, IER3, IER3IP1, IER5L, IFI27, IFI27L2, IFT25, IGDCC3, IGF2BP3, IGFBP2, IGFBP5, IGFBPL1, IGSF21, ILF2, ILF3, IMPDH2, IMPG1, IMPG2, ING2, INHBB, INSM1, IPO9, IQGAP2, IQSEC1, IRF1, IRF2BP2, ISOC1, ITGAE, ITGB1BP1, ITGB3BP, ITM2B, ITM2C, JMJD1C, JPT1, JTB, JUN, JUNB, JUND, KANSL1, KCNA5, KCNB1, KCNH6, KCNV2, KDM3A, KDM5B, KHDRBS1, KHDRBS2, KIAA1614, KIDINS220, KIF11, KIF14, KIF15, KIF18A, KIF1A, KIF1B, KIF20A, KIF20B, KIF22, KIF23, KIF2C, KIF3A, KIF4A, KIF5B, KIF5C, KIFC1, KLF6, KLF9, KLHDC2, KLHL23, KLK11, KMT2A, KNL1, KNSTRN, KNTC1, KPNA2, KPNB1, KRT10, LAGE3, LAMTOR5, LAPTM4A, LAPTM4B, LARP6, LBH, LBR, LDHA, LDHB, LEMD1, LENG8, LHX1, LHX2, LHX9, LIG1, LLGL2, LMNB1, LMNB2, LMO2, LPCAT1, LPIN2, LRR1, LRRC38, LSAMP, LSM2, LSM3, LSM4, LSM5, LSM6, LSM7, LTAP1, LUC7L3, LYPD2, LYST, MAB21L1, MACF1, MACROD2, MACROH2A1, MAD2L1, MAD2L2, MAGED2, MAGOH, MAGOHB, MAK, MAL2, MALSU1, MAP1B, MAP1LC3A, MAP1LC3B, MAP2, MAP3K13, MAP4, MAP7, MAP9, MAPT, MARCKS, MARCKSL1, MASTL, MATK, MATN2, MAZ, MBP, MCL1, MCM10, MCM2, MCM3, MCM4, MCM5, MCM6, MCM7, MCM8, MCRIP1, MCUR1, MDH1, MDH2, MDK, MDM4, ME2, MED8, MEIS2, MELK, MEX3A, MFAP4, MGME1, MGP, MGST3, MIA3, MICOS10, MICOS13, MIF, MIS18A, MIS18BP1, MKI67, MLLT11, MLLT6, MMS22L, MND1, MNS1, MOAP1, MORF4L1, MORF4L2, MPC2, MPHOSPH9, MPP3, MPP4, MRFAP1, MRPL11, MRPL14, MRPL18, MRPL33, MRPL40, MRPL51, MRPL54, MRPL57, MRPS21, MRPS23, MRPS6, MSH6, MSI2, MSMO1, MT-ATP6, MT-CO1, MT-CO2, MT-CO3, MT-CYB, MT-ND1, MT-ND2, MT-ND3, MT-ND4, MT-ND4L, MT-ND5, MT-ND6, MT1X, MT2A, MTHFD1, MTHFD2, MTSS1, MXD3, MXI1, MXRA7, MYBL2, MYC, MYEF2, MYH10, MYL12B, MYL6, MYL6B, MYO19, MYO9A, MYT1L, MZT1, MZT2A, MZT2B, N4BP2L2, NAA25, NAA38, NACA, NAMPT, NAP1L1, NASP, NCAM1, NCAPD2, NCAPD3, NCAPG, NCAPG2, NCAPH, NCAPH2, NCKAP5, NCOR1, NCOR2, NDC80, NDE1, NDFIP1, NDRG1, NDRG2, NDUFA1, NDUFA11, NDUFA12, NDUFA13, NDUFA2, NDUFA3, NDUFA5, NDUFA6, NDUFA7, NDUFAB1, NDUFAF3, NDUFB1, NDUFB10, NDUFB11, NDUFB2, NDUFB4, NDUFB7, NDUFB8, NDUFB9, NDUFC1, NDUFC2, NDUFS5, NDUFS6, NDUFS8, NDUFV1, NDUFV2, NEDD8, NEK2, NENF, NEUROD1, NEUROD4, NEUROG1, NFATC2IP, NFIA, NFIC, NFIX, NFKBIA, NGRN, NHP2, NICOL1, NISCH, NKTR, NME1, NME2, NME3, NME4, NMU, NNAT, NOP53, NOP56, NOVA1, NPC2, NPM1, NPTX1, NPW, NR2E3, NR3C1, NR4A1, NRCAM, NREP, NRG1, NRL, NRN1, NRXN1, NSA2, NSD2, NSF, NSG2, NT5C, NT5DC2, NTM, NTNG2, NTRK3, NUCB2, NUCKS1, NUCLEOLIN, NUDC, NUDCD2, NUDT1, NUDT14, NUDT15, NUDT4, NUF2, NUP93, NUPR1, NUSAP1, NXPH4, OAZ1, OCIAD2, ODC1, OGA, OLFM1, ORC6, OSBP2, OSBPL1A, OSBPL6, OST4, OXLD1, P4HA1, P4HB, P4HTM, PA2G4, PABPC1, PABPN1, PACSIN1, PAFAH1B1, PAFAH1B3, PAICS, PAIP2, PAPOLA, PAPPA2, PAQR4, PARK7, PARP1, PARPBP, PAXX, PBK, PBX1, PCARE, PCBP4, PCDH17, PCDH9, PCLAF, PCMTD2, PCNA, PCNT, PCP4, PCSK1N, PDAP1, PDC, PDCD4, PDCD5, PDE4B, PDE4DIP, PDE6A, PDE6B, PDE6G, PDE6H, PDIA5, PDIA6, PDK1, PDLIM1, PEA15, PEBP1, PEG10, PET100, PFDN2, PFDN4, PFDN5, PFN1, PGAM1, PGK1, PGP, PHB2, PHF14, PHF19, PHF20L1, PHF5A, PHGDH, PHIP, PHLDA1, PHPT1, PIF1, PIK3R1, PIMREG, PIN1, PKIA, PKM, PKMYT1, PLA2G4C, PLAGL1, PLEKHA5, PLEKHB1, PLIN2, PLK1, PLOD2, PLP2, PMF1, PNCK, PNISR, PNMA1, PNMT, PNN, PODXL2, POLD2, POLD3, POLE, POLE4, POLQ, POLR2I, POLR2J, POLR2L, POP7, POU2F1, PPA1, PPDPF, PPIA, PPIF, PPIH, PPM1G, PPP1CA, PPP1CC, PPP1R14B, PPP1R1B, PPP2R2B, PPP3R1, PRC1, PRCD, PRDX1, PRDX2, PRDX3, PRDX4, PRDX5, PRDX6, PRELID1, PRIM1, PRKACB, PRKAR2B, PRKDC, PRKRA, PRL, PRMT1, PRNP, PRP4K, PRPH2, PRR11, PRRT2, PRTFDC1, PRUNE2, PSAP, PSAT1, PSIP1, PSMA2, PSMA3, PSMA4, PSMA6, PSMA7, PSMB1, PSMB2, PSMB3, PSMB5, PSMB6, PSMC3, PSMC3IP, PSMC5, PSMD14, PSMG1, PSMG2, PTBP1, PTGES3, PTMA, PTMS, PTN, PTP4A2, PTP4A3, PTPN13, PTPRB, PTPRD, PTPRO, PTPRZ1, PTTG1, PURA, PXMP2, QSER1, RAB5IF, RABAC1, RABGAP1L, RAC1, RAC3, RACGAP1, RACK1, RAD21, RAD23A, RAD51, RAD51AP1, RAD51C, RALGPS2, RALY, RALYL, RAMP1, RAN, RANBP1, RASD1, RASSF2, RAX2, RBBP4, RBBP7, RBBP8, RBFOX2, RBIS, RBM25, RBM3, RBM39, RBM5, RBM6, RBM8A, RBMX, RBP3, RBX1, RCC1, RCN1, RCOR2, RCVRN, RD3, RDH12, RDX, RECQL4, REEP6, RELN, RERE, REV3L, RFC2, RFC3, RFC4, RFC5, RGS16, RHEB, RHOA, RHOB, RIC3, RIF1, RIMS2, RLF, RMI2, RNASEH2B, RNASEH2C, RNASEK, RNF187, RNMT, ROBO3, ROGDI, ROM1, ROMO1, RORA, RP1, RPA2, RPA3, RPH3A, RPL10, RPL10A, RPL11, RPL12, RPL13, RPL13A, RPL14, RPL15, RPL17, RPL18, RPL18A, RPL19, RPL21, RPL22, RPL22L1, RPL23, RPL23A, RPL24, RPL26, RPL27, RPL27A, RPL28, RPL29, RPL3, RPL30, RPL31, RPL32, RPL34, RPL35, RPL35A, RPL36, RPL36A, RPL36AL, RPL37, RPL37A, RPL38, RPL39, RPL39L, RPL4, RPL41, RPL5, RPL6, RPL7, RPL7A, RPL8, RPL9, RPLP0, RPLP1, RPLP2, RPN2, RPS10, RPS11, RPS12, RPS13, RPS14, RPS15, RPS15A, RPS16, RPS17, RPS18, RPS19, RPS19BP1, RPS2, RPS20, RPS21, RPS23, RPS24, RPS25, RPS26, RPS27, RPS27A, RPS27L, RPS28, RPS29, RPS3, RPS3A, RPS4X, RPS4Y1, RPS5, RPS6, RPS7, RPS8, RPS9, RPSA, RRAD, RRM1, RRM2, RSL1D1, RSL24D1, RSRC2, RTBDN, RTKN2, RTN1, RTN3, RTN4, RTRAF, RXRG, S100A10, S100A6, SAC3D1, SAE1, SAG, SAMD1, SAMD11, SAP18, SAP30, SAPCD2, SARAF, SAT1, SBDS, SCAND1, SCARB2, SCD, SCG2, SCG3, SDCCAG8, SEC11A, SEC61B, SEC61G, SEC62, SELENOK, SELENOP, SELENOW, SEM1, SEMA3F, SEPTIN4, SEPTIN7, SERBP1, SERF2, SERINC1, SERP1, SERPINF1, SERTAD1, SESN3, SET, SETD7, SEZ6, SF3B1, SF3B6, SFPQ, SGK1, SGO1, SGO2, SH3BGRL, SH3BP5, SHCBP1, SHMT2, SIVA1, SKA1, SKA2, SKA3, SKP1, SLBP, SLC12A5, SLC13A4, SLC16A1, SLC17A6, SLC17A7, SLC20A1, SLC24A1, SLC25A3, SLC25A4, SLC25A5, SLC25A6, SLC38A2, SLC3A2, SLC5A3, SLC60A1, SLC6A17, SLC8A1, SLF1, SLIRP, SMARCA4, SMARCD3, SMC1A, SMC2, SMC3, SMC4, SMCHD1, SMDT1, SMS, SNAP25, SNRNP25, SNRNP40, SNRPB, SNRPC, SNRPD1, SNRPD2, SNRPD3, SNRPE, SNRPF, SNRPG, SNRPN, SNTB2, SNX3, SOCS3, SOD1, SOD2, SON, SOX11, SOX4, SPAG5, SPAG9, SPARCL1, SPC24, SPC25, SPCS1, SPCS2, SPEN, SPOCK1, SPON2, SPTAN1, SPTSSA, SQLE, SQSTM1, SREK1, SRGAP3, SRP14, SRP9, SRRM2, SRRM4, SRSF10, SRSF2, SRSF3, SRSF5, SRSF7, SRSF9, SSR2, SSR3, SSR4, SSRP1, SST, SSTR2, ST13, STARD9, STAT3, STMN1, STMN2, STOM, STRAP, STX3, SUB1, SUGP2, SUMO1, SUMO2, SUMO3, SUPT16H, SUZ12, SVBP, SYNCRIP, SYNE1, SYNE2, SYP, SYT1, SYT11, TAC1, TAC4, TACC3, TAF1D, TAF7, TAFA4, TALDO1, TARS1, TBCA, TBCB, TBCC, TBR1, TCF19, TCP1, TDRD7, TECR, TEDC1, TERF2IP, TEX30, TFDP1, TFRC, THOC7, TIGAR, TIMCC, TIMELESS, TIMM10, TIMP3, TK1, TKT, TLCD3B, TLE5, TLK1, TMA7, TMBIM4, TMEM106C, TMEM107, TMEM123, TMEM14B, TMEM14C, TMEM176B, TMEM230, TMEM233, TMEM258, TMEM59, TMEM97, TMPO, TMSB10, TMSB15A, TMSB4X, TMX4, TNIK, TOB1, TOMM20, TOMM5, TOMM7, TONSL, TOP1, TOP2A, TOP3A, TOPBP1, TPGS2, TPI1, TPM1, TPM3, TPM4, TPR, TPRKB, TPT1, TPX2, TRA2B, TRAPPC5, TRIB3, TRIM59, TRIP13, TRIR, TRMT112, TROAP, TSC22D1, TSPAN15, TSPAN3, TSPAN5, TSPYL1, TTC3, TTF2, TTK, TTLL7, TTR, TUBA1A, TUBA1B, TUBA1C, TUBA4A, TUBB, TUBB2A, TUBB2B, TUBB3, TUBB4B, TUBG1, TULP1, TULP4, TUT4, TXN, TXNL1, TYMS, UBA2, UBA52, UBALD2, UBB, UBC, UBE2B, UBE2C, UBE2D2, UBE2E3, UBE2I, UBE2M, UBE2N, UBE2S, UBE2T, UBL5, UBXN4, UCHL1, UCKL1, UFD1, UFM1, UHRF1, UNC119, UQCC2, UQCC5, UQCR10, UQCR11, UQCRB, UQCRC1, UQCRH, UQCRQ, USH2A, USP1, USP2, USP3, USP34, UXT, VAMP2, VASH1, VCAN, VDAC1, VDAC2, VDAC3, VEGFA, VEGFB, VEZF1, VIM, VKORC1, VPS13C, VPS29, VRK1, VSNL1, VTN, WASF3, WBP2, WDR76, WDR83OS, WDR90, WEE1, WFIKKN2, WSB1, WSCD1, XBP1, XPO1, XRCC2, XRCC5, XRCC6, YBX1, YEATS4, YPEL2, YPEL3, YPEL5, YWHAB, YWHAE, YWHAG, YWHAH, YWHAQ, YWHAZ, ZBTB16, ZDHHC21, ZFAND2A, ZFP36, ZFP36L1, ZFYVE16, ZGRF1, ZIC1, ZIC4, ZNF207, ZNF292, ZNF367, ZNF385A, ZNF385B, ZNF385D, ZNF428, ZNF43, ZNF519, ZNF704, ZNG1A, ZRANB2, ZWILCH, ZWINT
